Gene lists read by software from the paper's tables and supplementary files (Rummagene). Names were converted to human gene symbols, whatever the organism studied; row order is not kept.

Genes (5): NES, GAPDH, TUBB3, GFAP, TH
Column: v1.xml-Table_1-Gene

Paper: PMC13616758
